Paper: PMC3677569
Source: Rummagene, which extracts columns of genes from supplementary tables. Genes are given as human symbols even where the study used another organism, and not in the table's order.

Column: NIHMS474895-supplement-1.pdf-31-Cognition; NIHMS474895-supplement-1.pdf-31-Unnamed_2
Caption: Fig. 1 from generation 104 of continuous brother-sister matings. Total sequence coverage of 19.6-fold (**Supplementary Note**)
Genes (15): ARFGEF2, ASTN2, ABCD3, ATP1A2, ATIC, ANK3, BAIAP2, APOE, ADGRB1, ARFGAP2, ATXN10, CACNA2D1, ATP2A2, ATP1A3, ALDOA

Column: NIHMS474895-supplement-1.pdf-31-Unnamed_7
Caption: Fig. 1 from generation 104 of continuous brother-sister matings. Total sequence coverage of 19.6-fold (**Supplementary Note**)
Genes (15): ABHD11, ABCE1, ASL, ADA, ATP6AP2, ACADM, ATP5PO, ATP6V0C, ATP6AP1, ASS1, AACS, ATG7, ARF6, APC, ACVR1

Column: NIHMS474895-supplement-1.pdf-32-Unnamed_9
Caption: Fig. 1 from generation 104 of continuous brother-sister matings. Total sequence coverage of 19.6-fold (**Supplementary Note**)
Genes (18): DCT, CSF1R, FBXW4, ATP6V1H, ATP6V1F, EDNRB, ECE1, BLOC1S3, ATRN, ATP7B, DTNBP1, DRD2, EDA, ATP7A, BLOC1S4, EBNA1BP2, CREB1, EDN3

Column: NIHMS474895-supplement-1.pdf-36-Unnamed_9
Caption: Fig. 1 from generation 104 of continuous brother-sister matings. Total sequence coverage of 19.6-fold (**Supplementary Note**)
Genes (15): EN1, FGFR2, GFPT1, GNA11, FREM2, GHR, GART, ERBB3, FOXD3, GCH1, GNAQ, FIG4, FZD4, EGFR, GCHFR

Column: NIHMS474895-supplement-1.pdf-40-Unnamed_9
Caption: Fig. 1 from generation 104 of continuous brother-sister matings. Total sequence coverage of 19.6-fold (**Supplementary Note**)
Genes (17): GPR161, GPR143, KIT, KITLG, KCNJ13, HPS1, ITGB1, GPC3, HPS6, GPNMB, HPS4, HPS5, HDAC1, LMX1A, LEF1, IRF4, HPS3

Column: NIHMS474895-supplement-1.pdf-44-Unnamed_9
Caption: Fig. 1 from generation 104 of continuous brother-sister matings. Total sequence coverage of 19.6-fold (**Supplementary Note**)
Genes (17): PABPC1, MCHR1, MYCBP2, MCHR2, MYC, MREG, MCOLN3, LTK, MYO5A, MGRN1, MITF, OCA2, MLPH, NSF, LYST, MYO7A, MBTPS1

Column: NIHMS474895-supplement-1.pdf-48-Unnamed_9
Caption: Fig. 1 from generation 104 of continuous brother-sister matings. Total sequence coverage of 19.6-fold (**Supplementary Note**)
Genes (18): PAX3, RAB38, QDPR, RAB27A, BLOC1S6, PCBD1, RPS19, PMCH, PAICS, PCBD2, PTS, SCARB2, RPL24, PAX7, RPS20, RABGGTA, POMC, RAB32

Column: NIHMS474895-supplement-1.pdf-52-Unnamed_9
Caption: Fig. 1 from generation 104 of continuous brother-sister matings. Total sequence coverage of 19.6-fold (**Supplementary Note**)
Genes (17): SNAI2, TPCN2, TRIM33, SFXN1, BLOC1S5, SLC24A5, SOX9, MTREX, SLC45A2, SLC24A4, TRPM1, SPR, SOX10, PMEL, TFAP2A, TRPM7, SOX18

Column: NIHMS474895-supplement-1.pdf-56-Unnamed_9
Caption: Fig. 1 from generation 104 of continuous brother-sister matings. Total sequence coverage of 19.6-fold (**Supplementary Note**)
Genes (10): WNT1, VPS39, TYR, VPS18, TYRP1, XDH, VPS33A, ZIC2, WNT3A, VPS11
